Paper: PMC12522256
Source: Rummagene, which extracts columns of genes from supplementary tables. Genes are given as human symbols even where the study used another organism, and not in the table's order.

Column: 12935_2025_3997_MOESM1_ESM.docx-0-Gene
Genes (11): AKT1, CCND1, CDC42, GAPDH, KRAS, MAP2K7, MAP3K3, MAP3K7, MDM2, MTOR, ZNF655

Column: 12935_2025_3997_MOESM2_ESM.docx-0-Antibody_name
Genes (5): AKT1, CCND1, GAPDH, MDM2, ZNF655
